Source: Rummagene, which extracts columns of genes from supplementary tables. Genes are given as human symbols even where the study used another organism, and not in the table's order.

Genes (7): NOD2 NFKBIA ERCC2 TP53 CCND1 TNF CHEK2
Column: 40618_2024_Article_2389.nxml-Table_1-Gene

Paper: PMC11549118
